Gene lists read by software from the paper's tables and supplementary files (Rummagene). Names were converted to human gene symbols, whatever the organism studied; row order is not kept.

Genes (153): CDC42BPA KCNJ10 UGCG COXFA4L2 PRKG2 CDK6 NOTCH4 HIPK2 KCNJ2 FARP2 KCNQ2 PLD1 SLC29A2 CAMK1D CBS KDM4C RORA STMN1 GRM1 SSTR2 ANO2 CPT1B GRIN2B KAT2B PIM1 KCNJ9 ASXL1 NOTCH3 RYR3 TGM2 KCNH3 FGFR2 CAMK2B DRD4 MYT1L SLIT1 CRHR1 COL11A1 PTK2 PLEKHA6 PDE10A LRP2 DGAT1 DNMT1 ERBB4 GABRA2 GRIA2 ADORA1 DLG4 CADM2 NOTCH1 RPS6KA2 S100B NRG2 NPTX2 PTPRD MAP3K10 GABBR1 FAM177A1 APLN DSCAM THRB PMP22 MINK1 CD22 BCR HDAC5 BCL6 IDH2 INSR TK1 HDAC4 LOXL2 MAP2K1 PRKCZ IGF1R AGT PNP SIK2 PPP1R1B PROX1 TRPC1 PICK1 PDE7A CDK19 PDE2A NF1 PDE4B MAPT RPS6KA5 FGFR3 SULT1A4 ALCAM FOLH1 SNAP25 KCNN1 GRM5 PTCH1 DPYSL2 BAZ2B KMT2C CERKL MSH6 CACNA1A MAP2K4 PRKCA GRM3 TAOK1 PTMA LRP1B KMT2E MAFK GRIN2C MDM4 ARID1A HCN1 CRTC1 NBEA BRAF BRSK2 SULT1A3 ATXN1L KDM6A MYCN HPN FNTB CA5B CHKA TET2 CACNG4 CA14 GRIK1 CDK17 ADD1 SLC2A1 GRIA4 HAMP TJP1 RASGRP3 TGFA MAPK8 ACVR2B GUCY1A2 MGA NCAM1 CACNA1C NOS1AP PZP AKT3 CDH23 ADAM10 FOXO1 PDE6B
Column: Table7.xlsx-DMvsSEGA_DGIdb_DEGs_Down-Gene
Caption: Click here for additional data file

Genes (186): DDR2 ABCC1 HSPA4 ADRM1 SOCS1 PDGFD SACM1L CD276 SULT1A2 PSMC3 ADAM17 ABCA1 ABAT CCND2 MMP14 PSPH TDP2 POR TSG101 CXCL12 GANAB TK2 CDC42 MICU1 NDUFB5 RAB27A ISG15 NDUFA12 LIMK1 HIF1AN PRPS1 CTSD MT2A TUBB6 IGF1 TSPYL1 NUCB1 APOE PSMA5 ADRA2A RARG VCP SLC12A4 SMO PSMA3 ITPA DAPK3 HFE PSMC4 DTYMK ZNF134 AKR1C3 PSMC2 CTSS SLC25A6 LTA4H PLTP SULT1A1 ACLY SIGMAR1 SOAT1 P4HB APH1B TXNDC11 RNPEP TLR3 PSMD13 PSMD8 BAX GGH CSNK1D LPIN1 CDKN1A DDIT3 CPT1A ALDH3A2 PSMA1 IPO8 CAPN1 HYAL2 FH SLC47A1 CALU PMS2 NDUFB6 PSMB1 PSMB2 IPO4 MTHFR RFK TEX10 TNFRSF11A PSMB5 GGPS1 ODC1 BSG PSMD14 BMP7 METAP2 PSMD1 NDUFAB1 CTSB SPR HKDC1 HNMT F13A1 MED19 STAT1 HSPA9 EIF2S1 UBE2I OCRL DCBLD1 CMTM8 PSMB6 REEP5 PLEKHJ1 XIRP2 LGALS3 EIF4G1 SAE1 PKM VDAC3 RAMP2 PPT1 STK36 RGS2 DIABLO CD74 PSMD3 CES1 PNPLA3 NDUFS4 HMGCR GLO1 PSMA6 NDUFAF3 TXN2 CHURC1 PSMB7 RPA1 HSPB1 DDO ALDH2 PSMB4 TMEM167A MDM2 CANX VAC14 IPO9 PSMA2 YEATS4 UBE2N LAMB1 PTEN TNFAIP1 PSME3 AK4 SLC30A9 CYB5R3 MAP2K5 PSMD12 PLK2 IDH1 MT-CO1 TP53 TMX2 PSMA4 PSMB3 F2RL2 CES2 MYD88 NDUFS6 TXN GPT PRMT1 PIK3R3 NPEPPS JUN UMPS NDUFA6 LAP3 NDUFB3 TBC1D1 PSMD7 PSMD9
Column: Table7.xlsx-DMvsSEGA_DGIdb_DEGs_Up-Gene
Caption: Click here for additional data file

Paper: PMC9552079
